Paper: PMC6127155 (part 1 of 2)
Gene lists read by software from the paper's tables and supplementary files (Rummagene). Names were converted to human gene symbols, whatever the organism studied; row order is not kept.

Column: 41467_2018_6067_MOESM6_ESM.xls-PriCRPCvsSecCRPC_FC_1_5FDR_0_05-Unnamed_6
Caption: (Fig. 7a; Supplementary Fig. 11c–f) in LNCaP AD→1° CRPC→2° CRPC models (Fig. 1d) reveals 2,**4**  Supplementary Data 4
Genes (507): EGFL7 ARRDC3 VGF DPYSL4 SDR9C7 PLAT BKGD ZBTB16 VCX SUSD4 MDN1 EXTL1 CASP6 ADCY5 MATN4 AKR1C2 PARP8 SLAMF9 TYMS PHLDA2 LIPG BMAL2 SYK PAQR8 MYO5B CXXC4 GPRC5B IL32 ZC3H12A EPHA6 TEAD1 PFKFB4 RGS16 ANKRD18A ABTB2 SLC4A3 PLA2G10 EFR3B LGI4 RALGPS1 GDPD5 CCNK KREMEN2 TPBG PRICKLE2 ALOX5 DDN KLK12 PBLD RCAN2 S100A4 IL27RA ECRG4 TMPRSS13 LDLRAD4 DTX3 COLGALT2 CYP4F8 TLCD4 GJB2 SERPINE2 HTR5A BHLHE40 SLC16A2 GRK3 FRMPD3 TNFSF4 ZIK1 F5 REEP1 NCALD MRAS GASK1B CDHR1 SLC2A12 DOCK4 PGLYRP2 MAPK4 GALNT6 HOXA11 ST7 DDAH2 BMF PRRG4 ZSCAN31 ODC1 BARX1 RASSF8 RIMS3 MAGEA10 TRIM22 NAP1L2 LAPTM4B EIF3H ARHGEF6 INSIG1 ZFTA LRP8 RHOBTB1 BCL2 SPATA20 ARC RAB9B LIPT1 NKAIN1 LTN1 MAP3K20 CDKN1A PLA2R1 PNLIPRP2 PTP4A1 CYRIA BEX4 FBXO15 KIAA0513 TMC5 ENHO THADA FAM110B CACNA1G HOPX ARSG IL17RD IFNGR1 ANP32B EEIG2 C1R OSBPL6 ERO1A AMACR CA13 MXRA7 PIK3AP1 SON OR51E1 FKBP1A PCBP2 SGMS1 SYT13 ZNF711 RALGPS2 GSTA4 ANKRD37 CYP4F22 RIN2 ADGRV1 TMEM266 SMARCA1 CX3CR1 CD58 SNTB1 AKR1C1 PROCR SQOR LDLR CPAMD8 MTHFD1L CCDC74B PDE1A GSTK1 ACAP3 SPARCL1 DAB2IP HHIPL1 HIBADH OPRK1 TTC9 SIDT1 EP400 NFIB EBF4 PGM2L1 TGFA DIRAS3 CRYM ADGRB2 FOXL2 CLUL1 TMEM74B SYNPO2 MCAM BCAS1 APH1B PDLIM3 PITPNM1 PALD1 RHAG ROR2 POLR2A ZNF843 ACYP2 PLP2 RAPGEF4 SELENBP1 MYO1E PACRG MYOD1 SLC16A6 SDCBP2 TSLIG3B ZNF671 EYA2 TTLL7 TNFAIP2 GPR161 STMN3 MSMO1 RAD21L1 RBP1 ORAI2 EIF1 KALRN TM4SF1 SMARCD3 FNDC4 CFAP300 OSBPL8 MITF LY6E CD177 PARG TMEM14A CRACD TICRR EBF3 HECTD2 SCGN BMERB1 PANK1 RAB15 MAP2 POM121C VOPP1 GSDMD PCSK1N ABCA12 VSIG10L COL9A3 APOBEC3C PPP2R2A KIF26B PBX1 SSPN GPC1 SLC1A1 FAM133A TXNIP ERP27 FASN SAPCD2 FRMD3 AKR1C3 MAP3K5 GNG2 PCYT2 ATOSB LGI2 MDC1 KCNC1 ZNF629 CRBN MYO1G PIM1 MACROH2A2 HPGDS PSTPIP2 TUB MEAF6 IL4R ZNF81 RPS6KA3 EDA SCARF1 EMID1 CAPSL ENTREP3 INHBB ITGA6 SH3KBP1 TMEM176B WNT4 IGSF3 SLC29A2 APLN CRISP3 LUZP2 RANBP3L PFKP STAC CIB2 EGLN1 GOLGA6L7 BNIP3 MTURN CROT CHPT1 ANTXR1 PHLDB2 SLC45A2 GASK1A TRAM2 OGDHL B4GALT6 TGFBI APBB2 KCNMA1 PCDHB7 STON2 CENPF HLA-DQB1 NTM PROSER1 SPOCK1 CST2 PLA2G4D TRRAP S100A10 MRO SERPINB5 HLA-DPA1 CDH7 CPNE2 FKBP9 ITPR2 TFF1 CAMK2B B4GALNT3 AGPAT2 PKNOX2 DMKN CACNA2D3 BDKRB2 CLDN8 CNKSR2 PRUNE2 CDH19 NETO1 FAM184A CCDC69 NR6A1 PDE7B CA3 MTSS1 CREB3L1 TP53I3 CHRDL1 TMSB4X DAAM2 CST3 ANKRD24 NOTCH1 GRM1 MYOZ1 PDGFRL PGC RGS4 MYBPC1 ZCCHC18 IKZF1 KRTAP13-2 RNF152 ETNK2 LPIN1 UGT1A8 JAK2 SLC30A10 USP14 NXPH4 NUDT4 BCL6 PRRC2C S100A16 GPR63 NEURL3 CALCRL SCD5 CDH17 ALPK3 HLA-E LGR4 FOS EGLN3 FAM78A CHST15 AKR1B10 UGT2A3 ZNF511 WNT5A SOCS2 PKD2 MBOAT2 ZBTB47 PRKAR2B SWAP70 FRAT1 DAPL1 ULBP2 TIMP4 SOCS3 STOX1 ENTPD3 SAT1 LYN IL5RA COQ10A SMG7 RARG SEMA5A PEX2 AFAP1L2 CIMIP2C GRPR ONECUT2 SVIP RIMBP3 DSC3 LDHA TRPM8 PIGZ TNS4 FBLN2 NADK2 SCRN1 RASA4 PRAG1 EPHA7 LRFN4 MAPRE2 OVOL2 HSD11B2 ZFP92 ZNF503 SNPH IFI35 FXYD5 MRAP2 HS6ST2 DKK3 LPCAT2 NMI RIMS4 KRT6C ITM2C TMED6 DOCK3 SH3BP5 ZNF814 SORL1 SMIM14 PHGR1 SLC68A1 HOXC6 HNMT ARG2 GMNN TRPV3 PDLIM5 PTGIS HOXC8 LOX GLYATL3 NDUFB4 FHOD3 TTR UPK3A SYT1 CD83 MAB21L3 TAPBP MR1 CLIC5 ZFAND4 RAI2 FBXO9 WNT9A STXBP6 BRD4 GDF15 ID2 RNF133 LRRC75A NANOS1 GALNT14 DNAJB9 FBXO2 SLC43A1 IRF2BPL ST6GAL1 SMAD7 GALNT7 KIRREL1 TMEM170A ELOVL5 CACNA2D2 KNL1 SLC51A NCKAP5L MYOF PKDCC CA12 HS3ST1 ZDHHC14 ASPNAT EFHD1 MKI67 FDFT1 CMC2

Column: 41467_2018_6067_MOESM8_ESM.xls-Sheet1-Unnamed_6
Caption: NE_score (Supplementary Fig. 19a, b). Of interest, LAPC9 CRPC and the patient CRPC-NE24 share 90**6**  Supplementary Data 6
Genes (901): A1BG RFX2 MS4A7 ITPR1 SMTNL1 ARHGDIB XCL1 SLC4A3 ADTRP SLITRK3 HLA-DRA NIBAN1 ALDH1A1 NAMPT SIDT1 H2BC18 NEURL1 TRIM36 VSIR NKX3-2 CPB2 CBR3 TUT7 PADI4 RIPOR2 PKNOX2 TNC PTGS1 MAGEB17 SH3TC2 TUBB2A PRR18 LTBP4 CNN2 HBQ1 CYP2S1 DLX3 HNF4A SH2D2A GRM4 OTOF CYB5R2 ARHGAP9 CHRM1 CDCA7L POTEE NACAD NUP93 TPK1 SOX8 NKD1 TMCC3 RGS9BP ZSWIM5 PRTG STEAP1 BSPRY ESRRB CRACDL STX11 IGF1R BCAS1 IFI35 DBNDD2 ABCG8 PLEKHG4B KCNK17 SCNN1G ZNF382 EPHA6 SARDH ADAMTS3 TACSTD2 CROT JSRP1 BACE1 SYT1 GALNT6 DPY19L2 METRNL LCAT C6orf141 SYCE2 FBL INHBE WNT5A TMC1 GPX7 HLA-DMA KRT36 EPHA8 TIAM1 SGCE RAC2 TNFRSF1B ENTPD2 SYCE3 BCL2L10 SLC25A48 PCDHB10 UBA7 UPK3A ZNF217 CABP7 BMPR1B CD177 ROPN1B TLN2 ELOVL2 MLXIPL ZIK1 CCL20 TMPRSS11E CYP4X1 STEAP4 ADAMTS14 IGF2BP3 REPS2 F5 DIRAS2 OGDHL LBH DAPL1 ANXA8L1 WSCD1 DUSP9 TMEM144 QKI ZNF365 WDR72 HEPACAM2 C12orf56 GUCA1B NMU IL17B TLR1 KLHDC7B RAET1E PPFIA3 PCDHB5 POTEJ GUCY1A1 TLX1 HLA-E SOSTDC1 RIPPLY3 COL5A2 POLR2I UGT2A3 RNASE1 SLC4A10 FXYD6 NFE2 BEX2 TNFSF10 SYNC CD72 NOD2 TMEM176B YPEL1 DLL4 ZC4H2 AOC1 TEKT2 GRIN2D INSM1 RAET1L NFATC1 ABLIM2 CACNA1B GPS2 SLC15A1 SDK2 PADI3 BTNL2 ITGAX MALT1 TNS1 LDLRAD1 P2RX6 KLK4 CCNG2 TMEM63C CPNE4 FGF12 SECTM1 WIPF1 HVCN1 CRISPLD2 C14orf132 CAB39L NLGN1 BHLHE41 CLIP3 ITGB2 TSHZ3 COCH AK5 FBXO32 GREM1 KCNT1 CTXN1 MICAL2 CHN1 PMEPA1 POU2AF3 PSCA GPA33 F7 PPP1R36 GLIPR2 ALDH1A3 MSMB C1orf21 KRT2 RIN3 TMPRSS15 IGSF1 GJB6 MEGF6 DSCAML1 PIK3R1 TRIM29 UGT8 PLCD4 SESN3 GFRA3 CLEC7A LYZ NUDT4 ZFP30 NOL4 TLE6 IL6 MTSS1 GRID2 GBGT1 CEBPB RGS17 PTK2B CEP162 ASNS FGFR4 MASP2 EPDR1 RASSF6 RAB44 CFAP61 SNX10 FABP6 GABRR2 TCF24 LIPF PREX1 COLEC12 CYTIP KRT73 MGAT4C PPP1R14D ZNF552 ELFN2 MST1R LRP4 CFAP20DC HLA-DOB MAPK11 ANKRD30A RUFY4 TENM4 CDH2 TMEM108 ARG2 HSD17B2 CCSER1 RHOU ST6GAL2 TBX4 MYBPC1 PLEKHH2 LPCAT2 CYP4V2 CD36 MKX TTBK1 NT5E SLITRK6 DEFB1 SLC2A12 PCDHB16 IGSF21 PCDHB8 SPEF2 FSTL1 TFCP2L1 GLO1 HOXD13 PRB3 S100A4 ONECUT2 PDZK1IP1 SRPK3 ITM2A CSRNP3 PKHD1 DMRTA1 KLRF1 SHF ACOX2 FUZ LAMA1 IL10RA NHS TNFAIP2 LGI2 SOCS2 WFDC2 ADORA1 ARK2C KRT5 FAM78A SNCAIP GRIK2 CYRIA LPAR1 CTSV LRRN1 ACVR1C SLITRK1 SPX HLA-DQB1 GATM CRISPLD1 PADI2 PTX3 MEX3B CBLN2 SPEG KLKB1 WNT5B TGM4 TMC5 AGT ENTPD8 DUSP26 TOX LCN2 HMGN3 SPZ1 GLI1 PCDHB2 PHGR1 AFF2 KCNJ2 VN1R1 NPTXR ADCY7 KCNH2 TMEM171 CD70 MEGF10 GSTA3 NCOA4 SLC4A11 OAS2 MGAT5B RBP4 DUSP4 ALDH3B1 LOXL4 TP73 PCDHB12 PHEX TMTC1 TREX2 ARHGAP28 KRT72 MANEAL GPRC5A MPP2 ZNF780B SLC39A6 ERP27 TESPA1 CYP4B1 CHRNB1 CNTD1 PREX2 GGT7 IL23A RASGRP2 LBX2 MYO7A UNC13D PNMT C5orf58 RHBDL3 CIMIP2C PLS1 TMEM150C EPOR FOXD1 TMEM163 AKT2 ADAM28 MAP3K8 SERPINC1 CD6 GPR137C CCDC180 SLC7A11 NLRP1 MICA NPC1L1 NPY4R PRDM1 KLC3 PCLO PTOV1 PCSK5 NEK5 SFTPD TOX3 ABCC2 ELL2 FSIP1 HOXC5 TLE4 MAOB ENPP3 ZNF420 CHRNA3 MAPRE3 HOMER2 CPAMD8 L3MBTL3 BPIFB6 TSC22D1 ADAM7 SIX3 CYP1B1 TERT USP51 BMP8B PKP1 ZBED11 HSPB6 FSD1L SLC4A8 ZNF697 KCNH8 SRARP TINCR OSR1 HLA-DQB2 CHGA CFAP69 RAB3IL1 PWWP3B TRPM8 PLIN4 LRRIQ4 ADAM2 KRT7 ARHGAP10 DYNC1I1 TRIM54 ARID5B SLC10A4 DSC1 MTCL1 DHRS9 SLC45A3 RPRML CPA6 TFAP2B NAV2 TLCD3B IFITM1 SLC2A5 PRICKLE1 DTNA ABCG5 STAT4 PTPRC BTK STX19 TRIM6 CD8A DIRAS1 NHSL2 NEDD4L PPP2R2A OPRK1 EML6 ABCC4 DDC POPDC3 PRAP1 CLCA2 IL5RA POTEF CLDN8 PRODH SDK1 SGSM1 AKAP7 SLCO1A2 SERPINB7 UNC5A TMEM40 ARHGAP6 CA1 ITIH6 SEZ6 PLA2G7 GPR160 GREB1 RIMKLA TNF IL17C GPX2 FKBP14 SHISA2 HCN2 ACSM1 TRIM49C NYNRIN ADAMTSL1 NUDT10 CCDC88B DLG4 CHRD OASL MAPK8IP2 KLK3 MYLK4 CIB2 BASP1 ACP3 PGC BCAM CCDC33 NRIP1 TMEM270 GSTP1 MLKL PGAM2 OSR2 ARHGAP26 SPATA13 SARS2 MAST1 NAGS PCDHB13 JAK3 MYEF2 PLA2G2A H1-6 HSPB8 SV2A MME HS3ST3B1 KISS1R KLK10 ATP2A3 SERPINB3 NKX2-3 RTN1 TNNC1 CHPT1 POU2F3 REEP2 KLF9 QDPR SYT13 SH2D1A FGF13 COL7A1 PLTP OLFM4 FZD8 NCF2 HBA1 M1AP ENDOD1 MYO15A SLC22A15 TLR6 ADAMTSL2 CABCOCO1 LINGO2 OLFM2 SLC16A6 ZNF579 SOX11 TFRC CYP26B1 ATP6V1B1 RECK KIF5A MYO1F DYRK1B UGT1A10 FGR TNFRSF18 CIROZ PRRX2 SNX22 MRAP2 CACNA1I CYBRD1 UBE2S MYL9 P2RY2 PIK3CD TNFSF9 ZIC2 ETV4 BCL6 TLL1 RORB DNAJB13 GJA1 VPREB3 RPH3AL LRRC26 RARG NICOL1 MYBL1 TENT5A ZBTB16 IGFBP2 MMP13 HCAR1 RBM20 SLC16A11 DNM1 FAM3D POTEI SLC11A1 APP PRR16 TEAD2 PDLIM5 STEAP2 CACNA2D3 AMTN PAG1 SPRED2 TMPRSS3 EML2 PIGR CRACD VWDE PARVG AFF3 ZNF439 KLF12 EFNB3 HEY1 GNG4 CDON CDC25B STRA6 CXCL11 B4GALT6 ADAMTS1 SMOC1 HLA-DRB5 EPB41L4B TMEFF2 LPAR5 UGT1A8 CDA GDF10 EVX1 SLC44A5 ARHGAP30 SPMIP6 MS4A8 RASA3 ABHD8 ADAM9 DACT2 TIMM50 CCDC154 SLC38A11 TDRP WNT10B DNAAF11 MPC2 UCN2 MXI1 WNT4 TMPRSS2 VGF BEST3 FAM43A DKKL1 DNASE2B RPRM APBA1 DEF6 CAMK2N2 TUBB3 ORM1 PCDHB9 ABCC8 ADRA2B C11orf96 GDF5 GJA3 ZNF418 CLIP4 MMP25 KIAA0319 FKBP5 NLRP12 TUBB8 APELA AGR2 AKR1B10 LEFTY1 TOX2 PAH MATK GGACT TRPV6 PER3 PLXNA2 PRIMA1 BEST4 CYP27A1 MAGEH1 LMOD1 ADAM33 GCNT3 CHRM3 C19orf38 VWA7 SPMAP2 ANKRD65 SCN2A C1orf226 KCNH3 PCYT1B GLP1R RAB15 TGFBR3L TGFB2 CCND2 SULT4A1 LIFR ALOX12B CLDN1 GPR19 PTAFR PPP3CA MYT1 PGBD1 THPO AMBP TFAP2A DKK1 ADCY1 KCNG1 GPSM3 COL8A2 CASP1 B4GALNT1 CFAP57 FAM149A BIRC3 ACADL KCNU1 APCDD1 TMPRSS6 MAP2 HKDC1 ADRB2 BNIP3L PEBP4 PLXND1 ACTL8 CXXC4 CDYL2 SLC27A5 PCDHB7 SUSD5 KIAA0513 VCAN PSMB9 OXCT2 RAB3B CLVS1 SLC17A9 KLK12 CAPN14 PLEKHS1 TBXT S100A9 RGS13 DPYSL5 GIPR IL2RG KBTBD11 UGT2B4 NEB ARHGEF40 FBLN1 SERPINE2 SLCO5A1 HOXB8 DOCK5 SEMA3D CPT1C GUCY2C DYSF HLA-DRB1 ANKS6 ANK2 HSD11B1L SCARA5 SGCB WASF1 SMOX OSBPL5 NAT14 EID2B TSGA10 RNF223 BCHE NKX2-8 ZNF185 PRSS23 MUCL1 ODAD2 BPIFB2 POMC VEPH1 XDH C2CD4B GPCPD1 PLBD1 KCNJ8 AQP1 DSC3 STMN3 KCND2 KCNQ1 CTHRC1 DNAJC6 SERPINB11 DSC2 TMEM61 DLK2 LUZP2 CUZD1 BAIAP3 FUT9 S100P LRCH2 ANPEP CDK5R1 TECTA PAK6 APOBR APOC1 GSR IL22RA1 SMIM1 PAPSS2 SERPINA1 TEX29 CSTA RAB31 FAM171A2 PATL2 C1orf116 RGS22 FBXO43 ITGA2B SYNGR4 B3GALT5 KLK2 SRMS TCIM MSMP MYC P2RX1 CDK18 IL2RB MAT1A PDLIM3 CDHR1 P2RY1 RTN4RL2 CHST15 TLE2 FRAT2 GASK1B

Column: 41467_2018_6067_MOESM5_ESM.xls-LNCaP_SecCRPCvsAD_FC_2FDR_0_05-Unnamed_6
Caption: Supplementary Data 3
Genes (2272): ALK ENTPD3 SLAMF9 CIPC STK26 CPNE5 SMAD7 ARHGEF15 NELL2 RASSF8 CD72 UMODL1 HOPX TMEM171 FOXC1 PTH2R ZNF850 AKR1C2 RBP7 BHLHE41 CADM2 FGFBP1 RAPGEF3 CDK5R1 SLCO6A1 PAQR8 LYPD3 TRIB2 HPCAL4 HLA-DMB NMI GAREM1 IRX5 GAGE1 LXN PLEKHH1 P2RY1 N4BP2L1 ZNF552 PRR16 ZNF85 ABCF1 FREM1 BNC2 COL17A1 PAH GSDMD TNFRSF25 VAX2 BMERB1 PDIA2 SIDT2 NBPF1 UGT1A1 PSMB8 ACSL5 NRARP IQSEC3 ZNF577 EEF1A2 KLK1 NR5A2 LHX2 UTY PITX1 LRRC75A RND2 HNF4G CAV2 RALGPS2 LCK NEXMIF WFDC12 PLK2 PDK2 HOXB3 C3orf52 P4HA3 CRABP2 MYO16 LAPTM4B COL27A1 PTPRG GAGE13 EN2 SCARA5 IFNLR1 NHSL2 SH3BP5 EFHD1 POTEC ADAMTSL2 RTN4 FXYD3 MMP24 GALNT5 EEIG2 CD38 AFF2 NFIX SH3RF1 CYB561D2 SEMG1 LRRN1 GPR156 F7 CPPED1 ABHD2 ZNF728 NRIP1 CYRIA DUS1L ONECUT2 HCN2 NPW SLC17A3 GCNT7 ARHGAP26 ZMAT1 LRRC31 KCNK5 TTLL9 SPAG17 STK32B UGT2B10 CHD7 EPB41L4B CNTN2 KHDRBS3 BOC CFAP43 ELMO1 SEC14L5 CNTNAP2 RAMP1 DNAJC6 HERC3 FBXL2 SSPN AK4 SPINK1 PLPP2 CRISP1 PLD6 S100A4 PDE11A CHODL ZNF681 FRMD1 EDEM3 SHISAL2A TRIM49C NFASC PCDHB2 OR5B2 SLFN12L TUBA3E CT83 CAMP MMP25 ARHGAP24 ZCWPW1 SCART1 MATN4 ADGRF4 COL2A1 GGT5 APOL6 SYNE3 RBP3 PCDHGA5 NOD2 PTCH1 INHBB GALC LRMDA SMIM31 ZNF534 ROBO1 WNT8B GLMP ZNF556 IGFBP4 KRTDAP TRIM2 MCAM ARMCX4 KCNAB1 ZNF320 SLC25A20 RGS7BP MAML2 FXYD6 GSAP ABCC6 CCDC82 MPO ABI3 CHRNA2 PSMB9 KATNAL1 PTGS1 GPC1 TMEM273 FERMT2 TMEM150C CCNJL SERPINA4 ITPRID2 LHX4 FUT4 GPHN TGM5 ST6GALNAC5 SPMIP4 VIL1 TOR4A IFI27L2 TCEAL2 GREB1L PRICKLE2 NNMT CERK TMEM117 TMED6 C19orf81 TRAF5 RXFP3 GPR39 S1PR2 SORBS2 SKAP2 ZNF185 ZBBX RIN1 LINGO4 MYOM1 SEMA3D SERPINE1 PNMA3 HPGD NRP1 HLA-DQB1 TRPS1 PNPLA3 ARHGAP23 ZNF22 MYLK NIBAN1 MUSK ENDOD1 CERS2 HOXC9 LRRC17 VOPP1 SULT1A2 EPPK1 VEGFD B2M DISC1 LRGUK ASB2 DZIP1L STMND1 GALNT6 LPO ACOT4 GAREM2 RGS16 RERG XKR5 S100A14 VN1R1 FAM78B GRB14 B4GALNT1 ANTXR1 UAP1 NRP2 TXLNB PAK6 VANGL2 CHFR ZNF423 DEUP1 CTAG2 SEMA3G RGS9 CHST15 SLCO4A1 DCBLD2 DMKN TSPOAP1 LAMA1 REM2 SCUBE2 ZNF843 CPA6 GALR1 SNCAIP LIMS2 SPATA6 NKAIN3 ASCL5 FERMT3 RNF152 STOM TFF2 B4GALNT3 MFNG TMEM238L MAP3K20 KIF7 TFEB RRAGD STXBP6 SEMA3A ATP10D C5orf58 PDE4A MRO ZNF679 SEMA5B PTPRN2 PRDM11 NKD2 NKX2-2 TLE4 AHNAK2 NANOS3 PKP4 STX19 TMC6 CYBRD1 SYTL2 IQGAP2 HIBADH SPIC THEM6 ACSS1 CX3CR1 CABP7 GPR149 CFAP92 ZIC2 TMSB15A CCDC148 TMEM198 ELFN2 SRL SWAP70 POF1B ERO1A PPP1R1C RAPGEF4 RASD2 CISH CD33 FAM222A IFITM1 KIF5C FCGRT APP RNF180 PDE7B ADAM9 DOK3 TTR LVRN ZDHHC15 NLGN1 POTEH NFATC4 KALRN HIVEP1 HDAC4 HOXA13 OAS1 MCC IL20RA APOBEC3C PROZ SLC41A2 F8 GRIK1 CCDC85A ABCA13 RGMA IHH ITPR2 SLURP1 ANGPTL3 PGM2L1 ADAMTS15 LAMC1 TM4SF1 RLN1 COL9A2 ADCY5 CFTR PADI2 PNMA6A RIOX1 NRXN3 PGCKA1 CARMIL2 P2RX7 SMAD6 ITGB6 DOCK3 CFL2 GPX2 PREX2 NKAIN1 CASQ2 PBX1 C1QTNF6 NR4A1 TARS3 KANK1 IVL TNFSF9 GAP43 APCDD1 C15orf62 TMSB15B HHEX TRIM43B NYNRIN IRAK1BP1 PRIMA1 PDE4D MUC4 SLFN13 CHI3L1 RXRG PRAG1 PALM2AKAP2 SKAP1 HOXB7 PPP3R2 SLC5A1 APOL4 XCL1 EVX1 CDH19 APOBEC3F COL22A1 RNASE1 GPA33 IGFBPL1 CXorf58 PRSS35 ITGB8 ZNF582 IL1RN PLAC8 NAPRT RAB31 TP53TG3D ADAMTS17 NFE2 SLC16A6 NRCAM FGFR3 ZNF555 STEAP1B STXBP5 CAPSL ATP11A SYNPO2 SPTLC3 PLP2 GNAI2 GC MUC15 AK7 NLRP1 CLDN1 ELAPOR1 SPMIP6 MIPEP DSG4 GIMAP7 HLA-DPA1 NUDT10 RYR1 SPARCL1 NKX2-3 STON1 CYP39A1 ZNF697 MUC20 GBP3 LGI2 OSR2 MOGAT2 ITGB2 CHRM4 KIAA0040 LPCAT2 LOX TGFA TMEM51 MAEL IRX3 FUCA2 AKR1C3 TACC1 NAPEPLD CLUL1 PPP4R3C TCEA3 ZNF667 SPECC1L FBN3 CTSK LRRTM4 TNS3 DNAH9 ACSL4 ZNF221 KCNMA1 SPINK2 DOK1 CPAMD8 CNTNAP4 ZDHHC1 TRPV3 TRNP1 NLRP4 MYOF PNPLA7 GRID2 HTR6 IGFBP5 IL22RA1 ENOX1 ZBTB16 NGEF ARC ADAMTS20 ANKRD66 FASN FMNL1 TNFRSF21 LRRC36 BDKRB2 CDK18 KIT SYCP2 SMOC2 TMEM45B NPR3 ADD2 EFHC2 GCHFR NXNL2 AP1S3 SERPINA5 PRAC2 APOD DAAM2 BAIAP2L2 C1orf167 TNFRSF8 SLC13A3 GNG2 CSTA ALOX15B SLAIN1 ENTPD1 MAP2K1 SPTSSB CHRDL1 GHR TMEM72 SLC22A3 NAALAD2 SMAGP ANKH TAOK3 CD55 PAQR6 NRXN1 PNMA8A ALDH5A1 ZNF730 ZNF208 DUSP1 FZD2 ACKR3 MT3 TNFRSF18 PARP8 MYRF BEX4 GLYATL3 APOA1 TSPAN7 SULT2B1 ABCA4 FAM171A1 XDH KCNJ3 ZNF718 PLEKHD1 SLC19A3 TPRN MXRA7 BARX1 ATOH7 CMYA5 ZBTB18 SNRPN TAGAP TNFRSF11B SLC27A2 AGBL4 SHISA2 CITED4 TMSB4X RALYL MAGEC2 ZPBP2 CEP126 ZNF619 FEZF1 GGT6 ADGRF1 IP6K3 FEV MAK ZNF726 SMPDL3A PPM1K SIPA1L2 SLC6A12 GJA3 PLA2G4D ZNF682 BAHCC1 AMPD3 RGL3 CYB5R2 SYT1 B3GNT4 TMOD1 ROPN1B STRA6 GNGT1 TMEM47 PDLIM3 MAST4 DUSP19 SOWAHD PCDHGA6 SERPINB9 ELOVL3 AUTS2 GEM CBARP BEND5 ACVR1C ZP3 RAET1G NAT1 FNDC5 ABHD1 CIMIP2C DSC3 ICA1L GPRC5B AGT SLC6A17 CYTH3 PLXDC2 PLEKHG2 SERPINB5 ARHGEF4 ID2 USP51 LRRC2 SPEF2 NIM1K PITPNM1 FGF2 C14orf132 FAM110B COL14A1 LY6E CIMIP2B FYRD1 TIAM1 PGC XG CITED2 ZNF467 TMC7 HTR5A GRAP2 PDZD2 FHL2 INAFM2 SLC35D1 DIPK2A TRIM6 KLHL17 DYRK3 S100A16 CROT PLPP4 TRPV4 PDLIM1 GCSAM DCAF5 LURAP1L STARD6 FAM174B ACSF2 PCDHB5 NR3C1 ASTN1 SAXO2 DIPK1C DUSP14 BMP6 C14orf39 KLHL3 ZBTB20 ARHGAP31 GALNT13 MEST FOXD2 USH1G MAP7D2 XKRX ZNF506 DDX3Y GPM6B IKZF1 BMP4 SEMG2 TMPRSS15 GDNF PSTPIP2 FABP3 SNURF PAQR7 MTUS2 CHADL ZNF492 SLC45A3 PLA2G4F MAPK4 GPRC6A COL24A1 MEIS2 ATP6V1D KCNIP3 TERT ZNF785 RAP2B PRSS23 ORM2 GLP2R ARHGDIG PRSS1 FOXL2NB IL27RA KCNG1 DIRAS3 TRPM4 ITGA1 ABI3BP ZNF493 UNC45B FCMR PIWIL4 LNP1 SCN5A CCDC102B P3H2 KRT15 IFI16 POU6F1 CLGN CALHM2 NHSL1 RAD9B HEPH TTC9 FOXB2 RPE65 TCEAL7 MSR1 LIPF MACROH2A2 PANX2 CEBPD ARHGEF6 RAMP2 SUSD1 CITED1 LPAR5 PRSS50 NEGR1 IL12A ANKRD30B GRHL3 HEBP2 ARHGAP28 MAGEA8 TRHDE ITPRIPL2 XAGE2 MAP3K15 NUDT4 ADRB1 GYPC AR LMCD1 ABCC4 RPS6KA3 ADAM18 WFDC1 ENPP6 PRAMEF12 PXDN SLC2A4 TCF4 GTF2A1L FABP5 LGR4 UGT1A8 AMIGO2 SUSD2 ELK3 SULT4A1 SNCB PROCR RAI2 SLC25A29 ARK2C ADORA2A FCHSD1 LEKR1 ALDH3B1 BNIPL CYP7B1 ADAM23 HOXB6 FAXC MAGEA11 DLL4 C12orf56 FABP6 FGFR2 MICB TSPAN2 BRDT ANKRD62 ACP5 SH3KBP1 NKD1 C19orf18 JAG1 ARRDC1 UNC5A GASK1B PDE3A PLCB4 SLC39A2 SPOCK1 MAGEA10 MAPRE2 DAPL1 MCUB LAMB3 DENND2A LCP1 ITGA11 SNPH CENPVL1 SLC43A1 ZFY ST6GALNAC1 PEBP4 DSC2 ERLN LYPD1 OCA2 ZNF671 TM7SF2 ZNF93 ATF7IP2 CCDC74A SEMA5A HRH1 RBM43 UBE2E1 RASGEF1A TNNC2 HOXA11 SLC25A33 SRPK3 CALML4 TPH2 DGKH CYP4B1 GSTA1 CIB3 SLC16A14 IL17C CENPV FAM124A PIGH NDUFB4 RBP1 PCK1 SCNN1B FGD3 DIO1 SYT17 HSD17B12 TMEM169 LRRC7 HR KLHDC8A ST7 TLR3 RTL5 TIPE3 TACSTD2 MSN C2 ALOX5 SLC47A1 GBGT1 TLN2 STX1B RIMKLB PPFIBP2 CDKL5 DYDC2 SLC2A9 PLCL2 PDE1A GABRE PLA1A MRGPRF PITX2 ITPKA ARG2 RASGRP1 FRMD4A CFHR3 TMEM108 ZNF334 CD164L2 RHPN2 ASCL2 VSTM5 IFITM10 SERINC4 ADAP1 MAPK12 RCN1 GBP2 WDR17 IGF1R UBE2E2 SLC10A7 LONRF3 PLXDC1 FPR3 SYT9 TCEAL5 MRAP2 CRISP2 SUSD4 NAP1L3 PDE1B SPMAP2L SPECC1 FOXD1 SMTNL1 RNF223 TF POU2AF3 GAS6 H1-3 GAGE2A C20orf202 BTLA PRDM16 GLIPR1L2 SAMD4A GOLIM4 PCOLCE MNX1 FIBIN ARHGEF40 CST4 RINL CABS1 ZNF253 FAM149A ADGRB2 CAMK2D SPRY2 ANKRD37 ODAM PLXNA2 JCAD COL4A3 FHOD3 ADAMTS1 WWC2 AGPAT4 ACER2 KLK3 CIMAP3 CHPF MMRN2 LIMS3 MCCC2 NUP62CL ADAMTS3 ZNF503 DNASE1L3 TSHZ3 INMT SLC38A3 COLEC12 KRABD3 RASL10A SNTB1 SFMBT2 CACNB4 SNX21 UAP1L1 ELAVL4 NEURL3 CEP112 ADCY7 MME IGSF22 SPON2 CPEB1 CAPG MRAS ZNF280A RPS6KA6 PPM1H FTHL17 GRM1 QPRT RNF144A TEX35 IL1RAPL1 GPRC5A MYL3 ELOVL6 CERS1 RND1 CRYM NLRC5 TMEM253 FXYD5 MYL9 PREX1 APOH FSTL1 L3MBTL3 LGR6 NPDC1 ZNF469 MYO1B ERP27 IL18 PRX FERMT1 GUCY2D SPATA31H1 MCF2 FBLN7 ATOH8 PARVA TIMP4 ZSCAN10 CAVIN4 LMNTD1 NXF2B HIF1A ZNF66 ASB16 HS2ST1 MTOR TSC22D3 RAET1E IPCEF1 ARRDC3 EPHA7 UGT2B7 CD247 XAGE1B UGT1A10 CHPT1 C3orf80 ST8SIA4 UBA7 SLC7A7 RNF182 ESPNL PLSCR1 CACNG4 TBC1D1 COL13A1 LHFPL1 MS4A13 ADAM33 IRAG1 IL5RA DMGDH REP15 CABCOCO1 TULP4 MANEA BEX5 SMPD3 RASA4 CACNA2D2 KLRG2 SYTL5 ZNF597 TMEM163 NTSR2 KCNT1 NPM2 ADGRF5 PLA2G10 IYD RAB27A KEL CACNA2D3 SCN4B ZNF311 CDC73 BIRC3 ANO5 PABIR3 RGS10 DACH1 TGM3 LRRC9 CLIC3 PCDHGB2 TNFAIP8 TMTC2 TUBB6 ZNF254 GPC6 DPYSL3 KCNK3 ALS2CL ZNF132 MLLT3 HTRA1 SIX2 SNTN SYT10 PHYHIP FNBP1 LACTB PCDHGB3 RNASEH2B NUDT7 PHLDA1 GPNMB KCTD17 PRTFDC1 PTGES PROS1 MYH3 SVEP1 GASK1A MCTP1 OASL SHE EPHB2 FBLN1 PAQR5 PDE4B HABP2 HOXA10 CDH17 MEP1A WNT10B CDC42EP1 CCNJ RTN1 ANGPT2 CER1 RBM11 ZNF610 HES6 RIPPLY3 DGKG SGK2 PLPPR4 COL18A1 PTPRK SLC25A48 VWF GLIPR1 STUM P4HA1 H2BW1 DPYSL4 TNFRSF12A KISS1 GLI3 DNAH2 H2AJ NDN IKZF3 TEX11 EPHA6 ALDH3A1 TRABD2B SGPP2 SYT3 GBP1 GGACT TMCC2 B3GALT5 CERKL TSPAN8 PFKP LZTS1 GALM MCTP2 KLK8 DPY19L1 ENHO COL23A1 AGAP2 NAV2 ANK2 SLPI TENT5C IL17D EIF4E3 SACK1E FBXO15 PHGR1 MPC2 SDCBP2 PLLP DTX4 CCDC74B LRRIQ3 RNLS BCORL1 SERPINI1 WFDC3 ITIH6 FBXL16 GRM7 CD24 LMOD1 KCND3 ZNF544 ZNF350 HENMT1 USH1C FOXP3 GDF15 MYO5C SLC17A5 GSC CUX2 CYP27B1 BCO1 SUGCT SERPINH1 SLC12A2 EFCAB13 SYK RBM24 SAMD14 FRZB KLC3 NCALD FREM2 MUC5B DNAI3 FSTL5 SLC44A4 PDE8B GPR85 SIDT1 EPHX4 ALCAM PLXNC1 TCN2 CCDC102A HES4 TBC1D30 ZNF274 MAFA TREX2 TMEM35A STK32A TACR1 ATP6V0A4 PARP14 AP3B2 BCAT1 SLC17A4 RASL10B LOXL3 BCL2 PALM3 ARMC3 FMNL3 CLCNKA ZNF578 GPRC5C INPP5J HBEGF MGAT1 MYCBP2 RASGEF1C DLEC1 GABRQ SLITRK3 AKR1C1 CCDC80 SHROOM4 FBLN5 CLEC2B BBOX1 KIF5A FHAD1 TUBB4A ARHGEF25 KCND2 SLC23A1 DEFB126 C1orf21 FAM131B IL12RB2 DCLK3 XAGE1A BRINP3 BMP5 TRIM58 AKR1B10 ETNK2 DNAH10 LMTK3 CXorf38 ARNT2 BCAS1 TMEM79 MAPK6 ZNF135 PLEKHH2 FEZ1 LATS2 MATN1 SFTPD FA2H PRKAR2B CRAT FBXL22 PKHD1 SOX11 CD8A SLC44A5 RBPMS2 ST6GAL1 LARP6 ABLIM1 ASRGL1 TRABD2A ASGR1 PHETA2 MYBPC1 CIB2 GCNT2 TMPRSS6 CAMKK2 MGP DTX3 C9orf152 HERC6 SIX6 TBX5 SNTG2 EFS COL6A2 POU4F1 QSER1 GAGE10 RFTN1 CAPN6 ZCCHC18 GAB3 RNF148 MAF IGSF3 NEU1 SEMA6D IFIT1 SULF1 CFAP65 HFM1 CD1D NEFL MMP13 CECR2 SFTA2 PPP1R14C IL13RA2 B3GNT8 TCHH TMEM181 FAM184A MAJIN RHBG PCDHGB5 SLC6A20 RHAG CD40 MLKL SAMD9L ACAP3 PRKAG2 KCNJ9 S100A2 SNX10 KCNA1 MYO6 ZNF675 PRKN TIGIT PLEKHG4 ADAM32 DUSP4 PIGZ SLC45A2 ACAA2 EFHB FAM111A MAPK11 ZNF219 BPNT1 ILDR2 TET1 ITIH1 ADA TGFBI CPNE2 LDLRAD4 ZSCAN31 C1QTNF2 NPC1L1 A2ML1 TP53TG3 SLC7A13 SPINK8 FOXS1 BBS4 NCAM2 ADAM2 IRF5 CARD9 SCRG1 S100A13 BEX1 PABPC5 ZNF488 NADK2 ABCG1 ZNF585B KCTD16 TLL1 NEDD4L SERTAD4 PPM1M GLOD5 MAGEC1 RORC FBLN2 PLEKHA4 ST6GALNAC3 ERC2 ZNF511 CRISPLD1 SRPX NUP93 AOC2 RASGEF1B LIPG CNR1 SMIM5 LMO1 EPX ZNF860 TMED3 ZP1 POTEI JAZF1 IFIT5 ACOX2 PAGE1 TIMP1 H4C16 OPRK1 STAB1 DLGAP2 TGFBR2 DCAF8L1 PLAC1 LNX1 XAGE3 CLIC2 PCDHGA1 CACNA1C PLCH1 LRIG1 HEYL POU6F2 BATF RCAN2 ARHGAP6 DUSP15 TNFRSF19 SSUH2 CTTNBP2 ENDOU G0S2 CNKSR2 PTGIS LRP4 ACTL10 AFF3 FGL1 WNT4 CREB3L1 GP6 CTSF TRIP6 STARD8 CLEC7A GPRIN3 IL17RD GALE TMEM121B CD300A ESRRG SST SH2D2A TRIM72 TFF3 TBX22 PNMA2 BCL6 GMPR KIF6 ARMCX1 PON3 CDH7 FRMPD3 NMU AFAP1L1 DPP10 NRG3 MET NRTN ZFHX3 ARHGEF28 SACS TMPRSS3 SYT13 FAT1 PARD3 FRMD6 SLC2A13 PCDHGA4 RIPK4 KLHL15 MYB CACNA1H BEND4 TMPRSS11D ALOX12B CABP1 UNC93A KCNQ3 CD83 GNAQ SERPING1 HUNK SMIM3 HES2 PALD1 PDGFRL SLC5A12 MYADM HOXC13 EPB41L3 JPH1 LRP2 LHX6 CLCN1 HECW1 ALDH1A3 ELN THBS2 EYA2 ZNF737 FNDC3B RDH12 DCLK1 NEFM SDC4 AKAP12 ITGA9 VSTM2L UNC5B EMC7 DZIP1 ABLIM3 MTSS1 EFNB3 TNRC18 TM4SF18 ELOVL2 PROCA1 PCP4 VEGFA TMEM74B PGLYRP2 TLE2 GAB1 NTM RASSF3 NTN1 IRX6 FNDC4 TACR2 APOC1 GPC3 ERO1B NDRG2 ADRA2B SDC1 ORM1 CALCA PLCD4 CDH26 CACNA1I NDRG4 LIX1 DIRAS1 TESK2 RAB38 MYCBPAP NDRG1 PAM EGF ZNF630 GRPR PWWP3B TMEM100 KIRREL1 SAMD11 CFAP300 FMO5 ARSH SRSF12 VPS33B TMEM45A BEGAIN RASD1 FAM171B NECAB1 RDH11 ITGA8 COL12A1 PLCB2 HLA-F CCDC181 NXPH4 MECOM PRR15 S1PR4 MBOAT1 EDN2 TP53I3 WFIKKN1 MAP6 GJA1 ITGA2B PGBDF POTEJ KIF17 HS3ST1 MDFIC ZDHHC2 PRR29 MICAL1 NPPC SDK2 DNAAF6 ZNF415 PITHD1 CATSPERT MROH8 PDGFRB ABHD3 SLC1A3 FOXL2 TMEM176B ROBO2 IL1B SLC22A1 FAM133A KCNN2 SIX1 ATP12A CFAP52 PADI1 PCDH8 KIAA1210 PLCXD2 SLC6A3 TP73 GPLD1 F2RL3 STARD4 ERICH2 HOXC12 ZNF814 RGS19 KATNAL2 MAP7D1 ZNF676 OXCT1 C2orf72 ATP2B1 GPR19 AFAP1L2 SNAI1 CLCNKB IGSF11 PLAG1 NID1 SPINT1 GALNT12 PNLIPRP2 TMEM31 ANKRD24 DEPTOR VPS13B HLA-DPB1 SMARCD3 LRRC26 REEP2 ZNF547 NLRP12 NAA11 VPS13A SSX1 RAB3B PYGL CPLX2 TTC6 TMEM37 SPAG16 DOC2A ZNF91 TTC39B LARGE1 IL40 ADGRD1 AIFM3 SCAMP5 TUB TMIE ZNF772 TRIM9 PTGER4 CKB CPT1C ZNF407 MTMR9 PEX10 FAT2 SNCG SCRN1 TMEM62 EFCC1 PGBD1 KLF4 ZNF625 NECAB2 SNAI2 CHST2 NOL4L WASF1 TRPM8 ZNF385B LCTL DOK4 ADH1C PARP3 SLC38A11 AMTN NALCN TRPA1 DPYSL5 PLEK2 CYP26B1 CERCAM TUSC3 S100A10 GLRX2 PTCHD3 SLC41A1 CAMK2N2 JAKMIP2 LMO4 FHIT MX1 OR51E1 DNMT3B KISS1R SERPINE2 MYO1H ANGPT1 PHF11 PGR DPF3 ZC3H12B CAPN5 SMTNL2 CCDC160 CAPN14 FGD1 LYPLA2 SMPD1 UBE2E3 ZNF844 KLHL35 ZNF257 TGIF2LX GNMT EXPH5 ZNF677 RORA CRACD DQX1 SLC2A12 CCR7 FOXO6 CCN1 RARG NSG1 DRC11 ATG9B ITGA3 ASZ1 CDH23 SOWAHA ZNF680 KIAA0319 SGPP1 NEBL MAGEE2 CTSS HOXC8 GYG2 UPP1 SH2D5 ADM ALPK2 EXTL1 ELOVL7 HDX AKNAD1 SVIL CNTN4 C1orf56 SERPINF2 NXPH3 LIMCH1 SYNGR1 NAP1L2 CYBB PRAC1 SLC44A3 HNMT DUSP9 CLIC5 SLFN11 LAMB1 PCDHGA8 TSKU EMILIN2 EGLN1 CYP4F12 CST1 FSHB HSD17B6 TAL1 ITM2A OGDHL SP5 NDP SLC7A5 PCED1B FAXDC2 RGPD2 C16orf96 PTPRM TRIM68 EYS TNFAIP2 ZNF347 ZKSCAN7 PDCD4 TMSB4Y UGT2A3 PNMT RFX6 ELOVL4 TUBGCP5 GLI2 GRIN3A FRAS1 TNS1 CAND2 NUDT11 CP SLC12A1 PKDCC ASB9 WIPF1 UGT3A1 ZNF100 DNAH11 NUDT8 SEMA3E ZNF704 TRIM49D1 DCDC2 PLS3 TMC3 CA1 TUSC1 PTPRT HSPA12A RAB39B ARHGAP22 MAPK13 CFD NOVA1 TOMM20L LRG1 DDC ARHGEF3 EBF4 RPS4Y1 CXXC4 MROH6 ZNF648 SIM1 MYOD1 EMILIN3 CHRNA7 GPC4 ISM1 MATCAP2 LIF ZNF43 HS3ST3B1 NAIP CYP2J2 NES STOX2 HESX1 SALL2 KITLG RIMS3 FAM50B DNAJC1 TFR2 CEP19 GPRC5D TMPRSS11E CPS1 KLHL29 ANO3 NETO1 PEG3 ALDH1L2 IFIT3 CLIP4 KCNH2 PTCRA NBPF14 BECN2 SLC30A10 LTN1 MSX2 DEGS2 NFAM1 DKK3 ZNF660 CXCR2 TAGLN GRK5 ARSG WNT5A EMID1 CCDC122 CD302 MAGEH1 NEK11 AOC1 ANKS1B MGLL MLC1 TDRD5 MBNL3 PIM1 ZNF711 ATP4A KLHL1 ENTPD2 AAK1 LZTS3 ISLR PCNX2 WNT9A C9orf50 ARHGEF38 RASSF4 HS6ST2 TMEM176A ARHGDIB AOC3 KRT6C SLC18B1 KREMEN2 QSOX1 PLA2R1 MAT1A SNX25 PPM1E FMOD LYN PACRG GSTK1 DNAJB4 ATP1B1 ANK1 ARX SLC15A1 CARMIL3 UPK3A ALDH6A1 GJB2 BCL11A ARAP3 DHRS7 GAS2 SHC2 ZNF229 RHOBTB1 HPSE MAST1 EML5 KIF12 DZANK1 CTNND2 APLF PDLIM5 HMGCLL1 IL10RA IL36RN TMC5 SH2D6 TFAP2A TMPRSS4 SHMT2 OGN EGLN3 IGF2R GMNN NHS ARSJ GCKR TFCP2L1 IRGM DCAF8L2 ACRBP SLC35F2 PHLDB2 SP100 ZCCHC12 GALNT14 AKAP9 RAC2 CARD6 DAPK1 SOSTDC1 SPRY1 TOX2 PLAAT1 MEIS1 MMP28 SCN8A PIK3CG OSBPL6 OR5B12 IL18R1 TMEM158 GABRA3 GMNC ROR2 ENTREP2 EPB41L2 RNF133 MINDY3 SMARCA1 FAHD2B MESP1 IL17RE CRIPTO ACER1 AK5 PCNX4 BEX2 CRYBG3 FCGR2A KANK4 MAPT CACNA1S BRSK2 NLRP3 ANXA3 TENM1 CAMKV ANGPT4 GSN SH3BGR RIN3 IL16 RAB9B ERBB4 UGT3A2 UNC80 AMOT ADAMTS9 ACTN2 GSTA2 GDPD5 STON2 BCAS4 NCKAP5L MYLK4 CCDC185 BAMBI STXBP5L JDP2 PROC DOCK8 EIF1AY SERINC5 SALL4 GCOM1 TGM2 RSPH14 CCDC69 WDR76 ETS1 TRIM49 TPM2 ZIK1 STAC COX7B2 PLTP EFR3B PLG CCDC89 TRIM29 TMEM140 IFIT2 MYO5B CEMIP GPR158 ARTN UGT2B15 PPEF1 ENTPD5 ZNF404 CDHR3 CHSY3 GSDME USP9Y PLA2G7 LAX1 MERTK ZSCAN18 MYO3B PLBD1 UBE2L6 ART5 LENG9 METRNL UGT2B17 GPHA2 APOBEC3H PTH1R SLC9C1 PRXL2A PFKFB3 BTNL9 MYOZ1 FRY H4C14 NALF2 SLC40A1 NLGN4X TMEM40 TMPRSS2 PRKCH KCNK9 MUC1 COXFA4L2 TMPRSS13 TNFRSF11A ZNF629 INAVA DNAAF11 IGFBP2 SCARF1 KRT32 RASSF5 SLC16A2 GET4 CD80 TMEM154 PAMR1 HHIPL1 SECTM1 CCRL2 TMEM121 IGFBP6 GBA3 MPHOSPH9 CPNE4 ALPK3 ADORA1 SELENOP BFSP1
